Paper: PMC6242972 (part 2 of 2)
Source: Rummagene, which extracts columns of genes from supplementary tables. Genes are given as human symbols even where the study used another organism, and not in the table's order.

Column: 41467_2018_6699_MOESM5_ESM.xlsx-Sheet1-Unnamed_1
Caption: To unravel the role of TBX**2**  Supplementary Data 2
Genes (2109): TEP1 TAF3 DEPDC5 ARPP19 PPP2R2B ARID1A ME1 VPS18 CAPN5 RPL22 CALCOCO1 HSDL1 ZNF622 GON4L C4orf46 CCDC90B TIGD6 MAPT NUP88 HEXA S100PBP KSR1 ATP2B4 PFN2 SNX32 ZFAT ANKFY1 FCF1 EBF3 SEC22C ARID1B SH3RF3 URGCP TET3 GPRASP2 ERG28 MEX3A DOK3 SASH1 SYNJ2BP YLPM1 OSBPL2 TCF7L2 DLK1 STK3 EEF1B2 VPS13D STK32B SLC2A11 ZNF549 DUOXA1 NCOA5 SYT1 EIF4E2 PRR11 GLUD1 FMN1 P4HA1 MKRN1 ATP7B SAFB2 YARS2 IRF9 ITFG2 UNC5C SH3GL2 S100A4 IPO13 FGD3 WDR1 PHF5A HNRNPD CPEB2 CCDC13 IRGQ RAD54L2 CORO1C GOLGA1 HOXD10 ANKRD27 GPR35 MAPK14 DLGAP5 WDR45 NLGN3 MTHFSD NSL1 TULP4 CIAO2A ARF6 CDC7 BNIP3L AKAP13 MOB3B PLK4 TP53BP1 TCFL5 STON1 TESMIN TGFB1I1 CHD6 ABCF3 KLHL32 GPALPP1 FKBP1B SMIM30 DUSP18 CLIP1 MST1 TAGLN LIN52 AFG1L CYTH3 PER2 TECPR2 CEP55 CEP44 THSD7A SH3RF1 TRIM35 SLBP SUCLG1 VCF1 ALAD TPRG1L CHPF2 STMN1 PBK TSC1 FANK1 DEDD ARFIP2 PXDNL EI24 ZNF276 TOM1L2 LMF1 RPS20 TAOK3 COA1 HMCN2 NUDCD1 PARPBP KDM5B RPL30 MAPK8IP3 POLR3A VANGL1 DNAH10 SVIL AUTS2 LRR1 ST8SIA1 GRK4 SDR39U1 MTMR1 CHRNA3 RDX RADIL PID1 SNAPC1 EMP2 SLC4A3 KLC1 CEBPG ZSCAN23 CACYBP SNAP23 CAPS ZSCAN18 NKAIN3 RFC3 EDA2R MRPS22 PIP4K2B PYURF MICALL2 SPRED2 MOB1A RTKN2 DCAF4 MBTPS2 GTF2IRD2 ANOS1 NDE1 EIF2D ATP2B2 UBE3C TMEM127 CLCN6 KIAA0040 ATXN7L3B ADARB1 IRF2BP2 ZNF623 KALRN WNT5A TBC1D20 HAUS6 ZCCHC9 AMN1 DUT RPP30 ATP6V1E2 ABCC5 DELE1 SHISA3 HEXB ACVR1C CHRNB4 ME2 KIAA1191 PAF1 CDK4 CKS2 ABI2 NPEPPS COX16 AK2 SCRG1 CPEB1 GRK3 SNX12 ST8SIA2 MYL5 IP6K2 EPB41L5 DSCC1 PSMD11 FANCL GXYLT1 ANKRD11 RHBG LARP1B OGFRL1 MUC1 MOXD1 NATD1 TMEM163 MCF2L PCNX2 MTMR9 RUMY3 H2BC15 PPAT ARV1 TMEM209 CCT8 SRA1 GPR12 SGSH LYSMD4 AP5S1 CORO2A SRGAP3 GALNT11 NDUFAF5 MAP3K14 TMEM216 LIX1L SULT4A1 NWD2 PARD3B ZNF704 TESK2 CEP104 STK35 STRADA TMPRSS15 FIZ1 SMTNL2 ITGB5 COPS5 LRRC41 RUNDC1 RIPK2 ZNF783 ARHGAP19 EXOC7 ZNF503 LRIG3 CALM1 CCDC149 NELFCD SPRY4 TPP1 ID4 SERPINE2 SLC16A10 LYAR GLDC ZNF519 RUSC2 SUMO2 CCDC157 ODAD4 H2BC21 RAMP1 RHBDL3 ECT2 CEP164 PPARA SH3BP5 CENPN MLLT3 TBX3 YJEFN3 METAP1 MIDN DRAXIN SDHAF3 FANCD2 FOXN4 RPS15A PHF12 WDR91 PPIH PNPLA7 IAH1 HMMR FAM120A HYCC1 TYK2 FAM120C HOMER1 AMIGO1 PRSS12 MAGOH TBC1D9 ZNF667 LIN37 MOB3C GMNN RTL5 TBCC BIN1 FKBP11 RAD54B TMEM234 COQ7 EEF1E1 TMCC3 EBLN2 GUCY1B1 BNIP3 TMPO NEK8 RFC4 IRX6 CCDC77 ZNF786 SEMA4B SNIP1 MORF4L1 FBXO16 ITGB1BP1 FANCG UBE2L3 BMP4 RNF111 QSOX1 FOXO3 LZTS1 RBM22 RPIA GART SZT2 PMM2 CEP20 NR3C2 DCPH1 VKORC1L1 TXNRD1 ZNF217 TMEM255A PTS PDS5A SLC43A2 SNRPD1 EEIG2 ACP2 CD38 RPL17-C18orf32 MTFR1 TRIM68 SAMD4A WSB2 NUDT15 ATG14 SIX1 SPAG5 EXOG POLR1D ANXA5 ENOX1 FRZB TXN ANO3 ENPP2 SPRY2 CHEK1 KLHL12 DCP1B STK10 PTCH2 NDC80 KGD4 PHF21A ZNF714 RELN RPL32 ARHGAP27 CNOT11 CDK12 ADCK1 SCG2 DIDO1 TGIF1 INTS14 TIRAP JAG1 C1QBP CHMP3 HDGF MRTFA DCUN1D3 EXO5 QRICH2 C8orf33 QTGAL NYNRIN NF2 ZFPM1 GORASP2 CDH24 CKMT1B TWNK SLC29A3 RYR3 FDFT1 GIGYF2 ATXN7L2 RUMY1 DHFR SF1 ZFHX4 TWSG1 PSMD10 NEK10 CATSPERG IGSF9 MTMR10 BTBD7 TOX3 DERA HSBP1 CA12 CSRNP2 C3orf52 INPPL1 RNF34 PAN3 TRIM41 ADCY8 BAZ2A CPS1 LTBP2 MARCKSL1 XRCC2 BOD1 POGZ MNAT1 POLD3 DARS2 LACTB2 TP53I3 PTGES3L DDIAS CCDC25 PDCD11 PATZ1 RHNO1 MRPS27 CALU EXOSC3 BBIP1 TSLIG3A BCL9 NEUROG2 EME1 CENPH POLR2M IQCN DIRAS3 PDIA6 PRDM11 FAM167A ATP13A3 PDPK1 ITPKB DOCK4 DLGAP2 GOT1 NUP37 DNAAF19 MCM3 KIAA0753 TOB2 PLAGL2 FAM222B CRY2 LSM10 KIF1C XPC TRERF1 RERG ATP5PF VGLL4 UNC5D IGDCC4 THOC7 BTG1 CIP2A NOL4L ANLN CDC26 CTDSPL LMNB1 NOC3L WHRN ARHGAP17 GINS2 LANCL2 SLC39A11 SNTB2 DLX1 FRMD3 TNRC18 FBXO48 DEK DTL CDK7 DYM CBLN1 DMC1 RTTN ANAPC13 PDCD2 COLEC12 MTCL2 ACBD6 TMEM88 VPS53 UCP3 RGS11 SEC11A SYVN1 PSMA1 KCTD16 DCHS1 MAN2B2 RPF2 GRIP1 KDM4A SLC2A12 DPYD RPRD1B INSM2 LTA4H WDR76 HADH COG7 HHIP TMEM268 CEP68 COXFA4 CDK20 INHBE NAGK FAM149A SSH2 ZNF692 NUP205 ECI2 RAB23 ARHGEF7 RUMY4 TAFA5 CHCHD3 CAB39L VPS29 FYN PLSCR3 KCTD3 POLR3B HPRT1 FKBP14 HERPUD1 TSPAN11 ATP5MG ZDHHC22 CYTH1 ZSCAN2 RIBC1 ZNF629 TLE4 FHIP1A PRIM1 MTCL3 FOXD1 EXOSC9 PAX1 CHST12 NEGR1 SPDL1 AFF3 QKI ARHGAP6 ACAA2 ANXA6 GALNT12 SLC39A14 DOK5 BDH1 RWDD1 PDCL ERLIN1 MCM6 JADE2 USP42 EHD3 AMD1 PDE4B STEAP3 SAFB CCDC97 GLRX3 TTK FADS1 WDR20 DAGLB TAP2 SQLE DARS1 CACNA1D B3GNT5 EN1 TRAPPC14 SCART1 PSMD14 LMAN1 RAI2 POLE3 PANX1 ENOPH1 SEMA6A NINL SGO1 SNRPG ACVR1B ATP6V0A1 ADAMTS17 TMEM53 TMEM245 FUS RPL39L RPL26 C19orf44 SLC30A6 MTMR3 XTBD1 LINGO2 TMEM107 FBXO45 GTF2A2 MRPL35 DUSP10 CWF19L2 KIF3C NACC2 ISOC1 NUP107 MAMLD1 SSPN RAB36 MAFB BTBD9 MEST OSGEPL1 FZD5 PHF23 TNFRSF10B ADH5 FYCO1 IQGAP2 MRE11 PHLDB3 VBP1 NHSL2 SAR1A RCN1 RPL26L1 TMEM86A GAREM1 GAP43 KPNA2 CDK2 DLAT SWAP70 HSPA12A CDCA2 ZGRF1 RAD21 CCNB1 LOXL3 TSHZ1 ATG4C RGS9 KCNN2 AP4S1 MRAP2 GATA3 MROH8 TUBA4A FAM13C KDM3A NRXN1 COX7A2L NUDT5 DDX50 SDK1 TIMM9 OSBPL3 SIK3 CMSS1 ZNF516 RXYLT1 RPS24 STARD3NL FBXO42 NIPSNAP2 TBCA CYFIP2 DUSP8 PCDHB9 HOXC8 ASTN2 SH3PXD2A LDB1 AKAP8L PTPRM NEIL3 MAP6D1 RAB8B RABL2A GK MRPS14 IPO5 IDI1 ZFYVE1 ENC1 PIR ZNF618 ERCC6 GGA3 PALMD CLEC16A OLFML3 NEB MINDY1 PCSK2 NIF3L1 SEC16A FTCD ADGRB3 WDR73 CENPQ ASB6 RBM19 SLC25A5 CDCA7L MTBP ZNF71 CFAP20DC SCLT1 VMAC CCDC59 NUDT4 FIRRM PRKCH SLC6A17 KIFC3 CUX2 KCNS3 SLC8A1 ZNF174 BRD4 NXF1 CYB5R1 YWHAE RAB15 TMEM38B KIAA1549 CYCS TLCD4 NRXN3 GRIA2 NDEL1 LMBR1L USP16 GRB10 GTF3A STX6 DUSP5 SLITRK5 CNIH3 PRDM15 CTNNAL1 ATXN2 HOXC6 ZBTB8A GPN3 NR2F2 FBXO5 PGM3 DYNLT1 BARD1 ARHGEF11 AGPS LARP4 RBM4 ZNF608 YTHDF1 KLC4 ACP6 DRC3 APAF1 GBF1 POLR3G HNRNPA1L3 DLC1 CELSR3 ARPC3 SKP2 SLIRP PIGM TM2D3 DIP2C GABRA3 DVL3 PSIP1 BCL2L11 ELOC ZFHX3 PLXNA4 CSNK1D SPECC1L MASTL C1orf216 RHOA TP53I11 SH3KBP1 TMEM14B PPP1R11 AAK1 TPM4 SCD5 CCDC93 BICD2 SEC61A1 SLC35E2B NUP155 MAU2 RGMB ARHGEF3 TSPAN13 ZNF317 ARPC1A H1-0 BORCS6 CBFA2T2 CCDC88C DENND3 SYS1 MAGOHB ZNF827 ZCCHC18 KCNB1 MYH10 RPL22L1 SLC25A24 ACSL3 SMKR1 SLC67A2 MINAR1 SUOX DNASE1 NUSAP1 SLC7A11 MGRN1 CUL1 CKLF BPNT2 NISCH BCAS3 TULP3 MAP4K4 L2HGDH SALL2 CENPL MRPL51 BAHCC1 DMD DGCR8 ZNF236 APOL2 CYTH2 HERC2 ERCC8 NKIRAS2 GPM6B MAML1 ZNF703 LSM5 TIAM2 SERTAD4 ZNF286A MCHR1 OLFML2A TCEANC TBC1D2 MFSD6 TRIM24 PGAP4 EARS2 FAM124A ADK GDF7 GATM SNRPD2 RPA3 ETV4 PRR4 LHX8 FAM86B1 COLQ LPL GXYLT2 VAMP2 SS18L2 LBR NDUFS4 PDIA5 ERAP1 MRPL33 PAK5 KCTD10 ETS2 LSM14A SDHB KATNIP AGPAT3 LCLAT1 ATOSA CENPK TSPYL2 CNKSR3 CNIH1 NPEPL1 PLAAT1 ATP1B1 MXD1 BORA CDK5RAP3 IL17RA SMPD1 SPEN PTGES3 MUC19 DISP1 BMERB1 EGLN3 AIG1 RAPGEF4 OTUD7B ULBP3 CADM1 PCDHB11 MSANTD3-TMEFF1 SEC14L1 KIAA0232 C1orf21 H2BC5 MDGA1 VRK1 LENG8 GOT2 GPSM2 RASSF3 GNPAT CASP9 DBF4 ASPH WDR59 FNDC4 RAB42 RMI2 APBA2 CTNND2 UTP3 PLXNB1 RNF121 RAB37 LBHD1 CALML6 IMMP1L NUMA1 ULK2 CDC42EP3 TRO OTUD5 CLU ACVR2B ZSWIM4 CMC2 ACYP1 CCDC74B FKRP FBXO32 BAZ2B KCTD6 SURF6 PWP1 CHD7 HINT3 EEF1AKMT3 KIF20B C17orf75 METTL5 C2CD2 PTK2B PHACTR1 BLOC1S4 PIGF SLITRK2 LDLRAD3 GPLD1 KLHL18 ATAT1 CRAMP1 OSBPL6 TMEM150C MND1 SNX33 GPR26 PBLD ZSCAN22 AHCYL1 PSMA4 PFDN4 FARP2 RAD51 NCOA1 KIF4A CEP152 PLS3 AURKA ZWILCH RIPK1 ZDHHC11 MTHFR HELLS SET ABCD2 PIH1D2 CPSF2 PTGFRN PPP1R9B CD46 PLSCR1 FOXO3B ADAMTS13 HEATR5B PIGG TM2D1 LRCH3 KDM6B SOD2 SUCLG2 C2orf92 GSE1 LRRTM1 SPATS2 IDH1 PCLAF EXO1 RECQL5 HHAT RNF25 ETV5 PMEPA1 IFT172 ELOA CLDN15 CHAF1B HES1 GBA1 MYO5A CEP57 PSAT1 CTSA TBL1X OAT LPXN MEX3B STOX1 CDK6 NOL3 GINS1 GRIK3 RGS12 DPM1 MFHAS1 ARL6IP5 SNRPE PPEF1 ZNF462 EFCAB11 CCNL2 PM20D2 RAD54L ST6GALNAC3 NUF2 MAPRE2 RACGAP1 UTP11 IGSF9B APOO NRG1 SNX5 MKNK1 C1R CCDC57 EEF2K RREB1 ZXDC IBA57 RNF207 MACIR CLCN3 NRAS ACADM FECH CALB1 CFAP263 HEY1 LPAR1 TXNDC12 CD9 MSANTD3 SUPT6H PAXIP1 EXOSC8 MAVS HAUS4 AUH SERPINB8 KDM5D MTERF3 NIPSNAP3A DNAJB5 ZNF469 LSM12 HIPK3 NSMCE4A DSN1 SLC39A10 ANAPC10 KCTD2 CRTAP TBC1D5 KCTD21 RNF38 NES ZBTB9 PAPSS2 ATP9A SELENOI TCP1 AHNAK2 TRAFD1 ALDH7A1 ADAMTSL1 COX7C NRBP2 GTF2IRD2B GRB14 BCAT1 DCK HINT1 POLR2A BTRC BBS1 TRIM71 ACIN1 CHGA PUM1 KIDINS220 WDHD1 NANP BZW2 RAD51AP1 RAD51D PRSS35 LRRC8C CCT7 HLX DCLK3 KAT6B MCM4 PPM1D SDC2 HAUS1 LRRK1 PSMB1 AGPAT4 LAMB1 MED13L CHMP5 RNF40 LRRC66 ZNF396 AKT3 SHROOM3 SMAD6 ITGA4 MYCBP ISLR2 STAT3 KMT2D DPF2 EBPL PGRMC1 ZCCHC2 DIAPH1 PBXIP1 PCMT1 KCNT2 CAPZB CAMK2G ADD3 RIGI HEXIM1 SPIN1 TPRKB TSPAN15 ZCCHC10 TMX1 NTAQ1 SLC38A7 SMCR8 NGF PLEKHB2 SCARB2 ABHD5 MCUR1 PGPEP1 MAPK13 TMEM108 GATAD2B IPO11 TTC28 RSPH4A LYPD6 TSPAN14 PLD5 CALCB CENPW SRGAP2B EME2 CDO1 HMGB1 CCNA2 MUC20 TM7SF2 WHAMM RTL8B CLNS1A SRR RIN2 ECM1 ANP32E ENPP1 P2RY11 CFAP70 OPRK1 AMER2 CLIP3 TPPP REEP1 MAST4 SLC16A2 TMOD1 CDCA7 SLC25A34 ACSL1 UBAP2 CCNJL LSM6 MAL2 MELK CLBA1 FOXO4 ATP5MF ZNF132 SPIN2B ESCO2 DONSON INO80B PDE10A SEPHS2 ST3GAL1 ZNF862 HOXC9 UNC80 KCNK2 H2AZ2 ATP8B2 RSRC1 CHGB PLEKHG1 SLC35F2 RAPGEF2 SELENOF GPRASP1 DIAPH3 RETREG1 SHC2 PTBP2 CNRIP1 RHOBTB1 NHLRC2 RBBP7 XPO1 RAPGEF5 CENPS KLHL5 ZSWIM5 HMGN4 UQCRH NASP MIS18A DNMBP SCRT1 BLMH DNAAF9 SGK1 ABHD2 RNF14 DYRK1B BLOC1S3 MFN2 NRDE2 NDUFV2 ZNF707 LRRC46 CYP2D6 ARG2 DKK1 LNPK NFU1 HSD17B7 SUZ12 FBLIM1 VMA21 CUTC MCM8 RABL2B TMEM183A PROM2 SEC61G FHL1 MRPS10 CENPU UQCRC2 CAT KNOP1 SLC35A2 ATAD5 CELF6 RUBCN RABL6 WDR25 ARPC5 ARMC9 CHRDL1 EPS8 CXXC5 HTR7 ARRDC2 MOK PRDX3 LDHA C4A TRNP1 TMT1A CFP CHKA DENND6B ITIH4 GMPR CBX1 RTL6 UTP23 GLRX MRAS TBC1D31 GEMIN2 RALGAPA2 NTNG1 TOX4 C1QL3 SGCB HMGN1 IP6K1 ZFHX2 BOC CAPZA2 SHMT1 PSMA2 ATP10D PPP1R10 CHKB CDKN3 TDP1 KDELR2 LAMB2 ZNF22 LY6G5C B3GALT6 FRMD4A H2AZ1 SP100 TOMM20 CNIH4 ANKZF1 OBI1 FAM161B MAP3K12 KIF2C CEP19 TNFRSF19 CMTM3 MLLT6 ZNF235 EIF2S2 SPATA2 SERTM2 CHRNA5 CHAC2 NPNT NAV2 MED26 GNAS COX7A2 NETO1 LSM3 SFRP1 CERS6 PVR LDB2 DIS3L2 GGCT RAB32 MINDY4 VDAC2 SPC25 HNRNPC MYCN SMOC1 TNFAIP1 PAQR5 EP400 PRKCE B3GNT2 PXDN COL11A2 MBD1 CAMSAP1 NDUFB3 LRP11 CRYZ BUB1 ZER1 ANKRD29 PITPNM3 CFAP65 ZNF3 ARL3 PCNA FOXN2 MOCS3 LBH ARHGAP31 ABTB1 PALLD CRTC3 SCD CMYA5 IFT38 BAMBI FAM193A CECR2 NSUN7 NCAPG2 MICAL2 DUSP26 DIO2 PCDHB13 RAB4A ZNF425 SERPINI1 EFNA3 CKS1B TBX2 HARS1 STC1 NOVA2 ULK1 PRKRIP1 LRRC27 WDR37 RAP2A GAS2L3 ALDH5A1 TMEM80 MLF1 VPS9D1 TYMS HIKESHI PPP2R3C SMC2 KLHL36 PALM2AKAP2 AMY2B KICS2 PTCH1 CCNB2 UBAP1L ARF3 SLITRK3 PILRB DCAF8 POLE2 SPATA18 AKAP8 TRIM26 NDC1 ERI1 NUMB ZSCAN25 CERS5 DDX47 MED30 HIBADH MAP6 RSPH3 ZNF532 TMEM14A TADA1 GRIN3A TAF1A PRICKLE1 DUSP6 PCGF3 FSCN2 PXMP2 LIF TSNAXIP1 KIAA1671 GABRQ IFT25 ELP4 MGST1 SMAD9 GPNMB VGF NAGPA PAIP2B MZT1 HSPE1 ZNF324 XRN2 HIVEP1 HSFX1 RAB31 PABPC1L NPIPB6 RNF4 AGK SMARCD2 TRIM46 CDKN1A OSR1 BRD3OS NUP43 TRIP13 GDPGP1 TNRC6B ALG1 NUDCD2 TRIM69 KMT2C CDK11A CNOT12 EVC VWCE PPID PIK3IP1 PCCB OBSCN SARM1 SEM1 LONRF2 KCNJ6 PSMD13 PSMA3 ZNF251 ZNF548 GSTCD NAA25 PRPS2 CCDC17 THAP12 GMIP DMAP1 GLO1 SATB1 LRRC47 PRIM2 VCAM1 DCAF16 MYOCD CBX5 CBLB SMURF1 IQGAP1 NPM1 RPS6 SCN5A KAT14 DUSP4 NHSL1 MICAL3 MIPEP RRM1 FAM162A SRP72 HGSNAT TRIQK DNAH1 ARHGEF6 SMIM10L2A SLC44A1 CENPA DAPK1 MMD ZNF79 IPPK ARL4C TLN2 DYNC2I1 ZBTB4 ANXA2 ZBTB40 PPP1R13B POLR2J3 TAGLN2 RHEB SPARC TRABD2B ATP5PB G2E3 NXPE3 PLCL1 DCLRE1A SHANK2 TGDS SPOCK1 UGDH CNOT9 SLC17A5 PYGO2 LAMP2 HSP90AA1 EPB41L3 EEF1G HMGB2 AEN MINK1 SLC27A1 RAB28 PRDX4 NCAPD3 EPS8L2 PCDH18 SOBP SNX29 VWA5B2 AQP4 HOMEZ MRPL13 GPR173 BRD2 GGH CCDC142 IFT122 TRIM32 PHF8 TMEM167A CAMK4 TAGLN3 PIGX IDUA CCND1 COL7A1 CSAD PITPNM2 NCOA6 GDF11 CCM2L OSCP1 NMU CCNB1IP1 EFCAB6 SULF2 LSAMP MORC2 UNG C8orf76 COX7B INSM1 SLC20A2 FARSB UBAP2L CNNM2 NDUFAB1 PGBD2 LYPD1 FH ZC3H4 KDM2A XRCC4 BMF JADE1 PYGL RBIS UBE2E2 BCOR ARMH1 DNA2 BTF3 TUB DNAJB12 CREBBP FOXD4 PDE8B SINHCAF CDK1 MZF1 CYBC1 PAFAH2 CAMLG RPRD2 CCSAP PDCD7 NUCKS1 SHB RPA1 SNRPF HEMK1 KIAA0513 APIP ZZEF1 ADD1 PRPS1 NUTM2B HLF C18orf54 CENPE CCT5 KIF13A ATOSB SEMA6C ATP5F1C SETD1B CYP27B1 VGLL3 UNC13B HSPA13 HDHD2 PTP4A2 TMTC1 VAT1L PLXNA1 ZNF385D ZFP36L1 YEATS4 ERH SLX4 LZTR1 PLPPR2 TRPC3 P4HTM MAPRE3 USP40 CCDC117 ETFA KIF26B DDX23 C17orf107 TMEFF2 COA5 RNF122 PLGRKT CYP2D7 GOSR2 IGF2R SORD GRIN2C BRI3BP GOLGA2 RFC5 PTTG1 CABLES1 NID1 KNTC1 HECTD4 ZNF16 ARMC12 APBB3 FDX1 HOPX EP300 PPFIA1 TSHZ3 BACH2 BTG2 C14orf132 PLK2 DOCK9 LIMK2 HACD1 PGK1 TWIST1 PARS2 MEIS2 KANSL1 ERMP1 POGLUT2 ACP1 DNMT3A MREG NT5DC3 ALDH2 STK36 SLC41A3 IKBKB SLC25A44 EIF5A2 CWF19L1 NRSN1 UTP18 OTULIN RSPRY1 ZNF784 OIP5 TMEM237 CRACDL PBX3 MTHFD2 RPS17 C5orf22 MAML3 DHTKD1 PDZRN3 PPT2 HSPD1 SLC35F1 MRNIP FZD7 WHR1 CC2D2A LIMA1 ORC3 TUSC2 MTFR2 ARNT2 ERCC5 KIF15 SDK2 UBA2 C1QTNF6 NCKAP5 TAF5 MON1B TMEM170A ENDOD1 STX4 PCGF6 STK38 IFT27 KLF10 TPX2 AUNIP MAML2 TGM1 CYB5B SIN3B ADAMTS15 DCAF12L2 AK6 PPP1R16B RBL1 IFNGR2 MARVELD1 HMGB3 TMEM179B UBE2O B2M ZEB2 PDP2 SSR3 TTLL5 FLRT2 SCML1 BUB1B TMSB4X ZDHHC11B PPP1R18 ANKRD42 DLX5 IFT57 IFIT1 GNG4 GLOD4 FSTL1 ZSWIM6 PDK1 NDUFB5 ARL6IP6 PCDHB14 SPPL3 KITLG IGFBP3 SEPHS1 ZDHHC5 PISD SNRPA1 ABLIM2 ECE1 TRAPPC9 MYO15B MEF2D TOMM5 FHIP1B MITF SNAPC4 KLLN GGT1 GIGYF1 ARMCX4 CCT4 ACAT1 ZNF875 L3MBTL1 SAAL1 ALPK2 NTNG2 UQCRQ SRRM2 TTC21B CPOX RPL9 COQ2 SMAD1 ZNF839 CHST10 GDPD5 PCDH10 CHEK2 RAI14 GRK5 AP3M2 MIS18BP1 CCDC40 TTLL1 TOP6BL AHRR TMEM14C MAPKAPK5 DCAF5 SAMD15 ACO1 ABRACL TCEAL9 TTC8 RPAP2 PLEKHG2 HACD2 COL5A1 MYL12B NRBP1 FGFBP3 ATP9B LIN7A UFD1 SOX9 CNOT8 HS3ST1 AGO4 LRRC17 UBE2T PPA1 RAPGEF1 ATAD2 STOX2 ORAI3 MCTS1 CUL4A BUB3 ACTL6A DEPDC1B LGALSL PAICS VAMP1 CRLF3 LRATD1 ZSCAN16 ZNRF1 RNF113A AJUBA AMER1 CIART ATP6AP1 WIPF2 GSR LCMT2 EXOC3 KIF11 NFE2L1 PROCR MBD5 BRIP1 GOLGA3 SUMO3 CDC37L1 USP18 TRIM39 PEX11B CFAP251 SCYL3 NDUFS3 CHRNA10 ZNF687 SYNE1 SPATA25 ZSCAN21 PRKCA C12orf75 NTAN1 EFL1 GUCY1A2 OTULINL MDH1 ZNF880 SH3BP5L TRIM3 PLEKHA6 BAG2 DFFA RYR2 HBP1 RUMY2 RNF44 PLEKHG4B SMN1 TMEM35B MAD2L1 CC2D1B LYSET ZNF596 ATRN APLP2 USP36 HABP4 GRIP2 AQP1 ZNF407 SDHD KDM8 ZHX2 HEATR3 NFIA MAPK4 SUCLA2 IRS2 TLE1 SUPT5H

Column: 41467_2018_6699_MOESM8_ESM.xlsx-Sheet1-Supplementary_Data_5_Significantly_up-_and_down-regulated_genes_adj_P_Val_0_05_upon_TBX2_knockdown_in_the_CLB-GA_cell_line
Caption: Using a similar approach as for MYCN amplified IMR-**5**  Supplementary Data 5
Genes (224): RHOC FRZB SPATS2 SESN2 NUSAP1 NTRK2 GATA2 NSG2 RARRES2 FBXL7 MAP1A TIMP3 CDCA5 CHTF18 ABTB3 SP6 HNRNPA1L3 CCNB2 HACD1 TPX2 RAB3C TNFRSF10B SLC41A3 HELLS CKS1B PLAUR VAV2 NRSN1 FOXN4 CDKN1A DBH RMI2 FAIM2 ODC1 BDKRB2 PPP1R16B RPL26 BAG1 PMEL UBE2C PAM RPS6 CDK6 LRIF1 CRABP1 HMGB2 SLC6A17 TH MYO1C CDCA3 FAT1 MXD3 CLSTN2 ESPL1 COX17 TGIF2 CHRM2 SLC7A5 NRM RRM2B LGALS1 RACGAP1 HMGB1 SDC2 KIF4A TFPI2 LONRF2 SPOCK1 PEG10 MAOA NASP TSHZ2 SYNJ2BP LRRN2 COLQ SERPING1 PHLDA3 RPIA PRKN AEN SPC24 GPR50 KIF20A DPYD NUAK1 MYBL2 GNAS BIRC5 RGMA CRYGC LIX1L ELN MAP2 EIF4E2 LPCAT1 TAGLN2 KLF10 ARPC3 C21orf58 ADAMTS4 NFATC4 ITGB1BP2 CARTPT TNNT1 SLC24A2 KIF2C INHBA ACVRL1 AKAP6 ZGRF1 TK1 DDAH2 CCDC3 KRT80 FOXM1 MGAT4B CDK2 ELL2 IQGAP3 GSTP1 PPP1R3B FOLR1 PDE7B RXRG PRKAR1B SPC25 DIAPH3 CNOT12 ANP32E RABL6 NRXN3 OSTC DLK1 NTRK1 CDK1 TACC3 DUT SLC44A5 H2BC9 STX6 KIF15 STMN2 SH3KBP1 HJURP MAGEF1 TMEM109 UBE3C FANCD2 NUF2 CMKLR1 KDM3A COX7C ZMAT3 RAP1GAP2 SST MCM3 FANCG BRIP1 PRR11 AURKB TMEM119 JAG1 FOXC1 ECEL1 DDAH1 SLC38A11 CDH13 GPC3 RBPJ VEGFA FAM234B ARHGEF28 GDNF CDC6 TALDO1 KIFC1 CCDC150 UHRF1 IGF2 ASPM SLC35D2 SNRPD2 SPAG5 GRIP1 DUSP4 BUB1B LRRC8C PBX3 TMT1A CDC25C CCDC90B PKN3 PPCS EDA2R TBX2 GFRA2 WDR1 H2AC20 PDLIM5 GFRA3 PSRC1 KIF11 ITPKB NFIA PHF19 H2AZ1 ARRDC4 RRM2 NEDD9 MELK STUM CBLN2 NFIB RAD51 ARPP19 ASTN2 ZNF687 PACSIN3 ANGPTL2 SOX11 FBXO5 RTKN2 SKA3 SESN1

Column: 41467_2018_6699_MOESM8_ESM.xlsx-Sheet1-Unnamed_1
Caption: Using a similar approach as for MYCN amplified IMR-**5**  Supplementary Data 5
Genes (226): CCDC90B ELL2 TPX2 VEGFA BIRC5 KLF10 ITGB1BP2 SLC44A5 NRSN1 GDNF LONRF2 RPL26 SLC41A3 BUB1B CDCA5 SPC25 MAGEF1 SST HACD1 DDAH1 ASPM KIF4A IQGAP3 RRM2B FOXC1 DBH CDH13 TBX2 SYNJ2BP CRYGC SLC38A11 NTRK1 FANCD2 ODC1 CNOT12 COX17 JAG1 PRR11 PMEL NFATC4 SLC6A17 NFIA SESN2 RPS6 CHTF18 LPCAT1 CDC25C LRIF1 SPAG5 GFRA3 PDE7B SPATS2 KIFC1 TNFRSF10B TMEM119 DUT FOXN4 SDC2 PAM FOLR1 IGF2 ZNF687 GNAS RTKN2 TAGLN2 KIF11 CCNB2 NASP ECEL1 ACVRL1 KRT80 FANCG INHBA ANP32E SESN1 SLC7A5 ITPKB PHLDA3 SOX11 RRM2 MELK CMKLR1 MGAT4B H2AZ1 ABTB3 GATA2 CLSTN2 ASTN2 WDR1 UBE3C TACC3 TMEM109 SPOCK1 AURKB MAP2 MCM3 CCDC3 TALDO1 FAT1 CHRM2 ESPL1 MYO1C NFIB PDLIM5 GRIP1 RPIA DLK1 STMN2 GPC3 VAV2 LIX1L CRABP1 DUSP4 FRZB BAG1 SH3KBP1 RABL6 RARRES2 HJURP SPC24 ZMAT3 DDAH2 FBXL7 TNNT1 OSTC GSTP1 CDC6 NEDD9 MAOA PPP1R16B PHF19 RACGAP1 SLC24A2 TSHZ2 EDA2R PACSIN3 NRXN3 KIF15 PSRC1 EIF4E2 FOXM1 PKN3 SP6 AKAP6 H2BC9 ARPP19 DIAPH3 CBLN2 FAM234B ADAMTS4 RHOC TIMP3 RXRG CCDC150 ARHGEF28 GFRA2 ELN PRKN NSG2 RGMA SERPING1 NTRK2 ZGRF1 KIF2C MT-ND6 FBXO5 PPP1R3B PLAUR SKA3 MXD3 CDCA3 KIF20A NRM HNRNPA1L3 RAB3C TMT1A RMI2 ANGPTL2 GPR50 SLC35D2 BRIP1 COX7C KDM3A UHRF1 RAP1GAP2 PDE10A UBE2C HELLS H2AC20 NUSAP1 CKS1B PEG10 PBX3 AEN ARRDC4 STUM LGALS1 FAIM2 CDKN1A TH NUF2 MYBL2 LRRN2 SNRPD2 HMGB1 CDK2 COLQ TFPI2 STX6 PRKAR1B NUAK1 CDK1 RAD51 C21orf58 MAP1A TK1 BDKRB2 LRRC8C PPCS RBPJ CDK6 CARTPT HMGB2 TGIF2 DPYD ARPC3
